Paper: PMC11325336
Gene lists read by software from the paper's tables and supplementary files (Rummagene). Names were converted to human gene symbols, whatever the organism studied; row order is not kept.

Column: sj-docx-1-tah-10.1177_20406207241270788.docx-0-ABCB1
Genes (23): HNRNPK TAL1 ITPA CCND3 CDA ARID2 CRLF2 BCR PTPN11 IRF4 FOXP1 ERBB2 ASXL1 STAT3 KMT2A OR8B12 KLHL6 MED12 ARID1B MYC SETD2 PIK3R1 TUBA3C

Column: sj-docx-1-tah-10.1177_20406207241270788.docx-0-ABCC1
Genes (23): MYD88 CSF3R KLF2 PACSIN2 PIM1 HRAS BIRC3 TCF3 KMT2B TP53 CDK4 JAK1 TYK2 GATA2 ASXL2 ETV6 BCOR SF3B1 MAPK1 BCORL1 CD19 MEF2B PTPRD

Column: sj-docx-1-tah-10.1177_20406207241270788.docx-0-ABCC2
Genes (23): SH2B3 EXO1 PYGL TERT CD22 GATA3 MLH1 CTLA4 MSH6 JAK2 PLCG2 ATM ID3 CDKN2A PAX5 TRAF3 MAP2K1 U2AF1 CCND1 CCND2 NF1 BLM KMT2C

Column: sj-docx-1-tah-10.1177_20406207241270788.docx-0-ABL1
Genes (23): CD274 CD79B PMS1 MLH3 CXCR4 IRF8 IDH1 RAF1 JAK3 MSH3 NOTCH1 PDCD1 EZH2 CDKN2B OR13H1 KMT2D CD79A BRAF SMARCB1 NSD2 GJB3 B2M TET2

Column: sj-docx-1-tah-10.1177_20406207241270788.docx-0-ABL2
Genes (22): KRAS RB1 KCNA4 DIS3 BCL10 CDKN2C PIK3CD KMT2C BRCA2 GNA13 SPEN CD28 NTRK3 PMS2 CREBBP TNFAIP3 IDH2 CHD8 PDCD1LG2 NOTCH2 FAS WT1

Column: sj-docx-1-tah-10.1177_20406207241270788.docx-0-ALK
Genes (22): NPM1 BCL2 PIK3CA PTEN RELN EGFR SRP72 DNM2 EP300 PDGFRA IKZF1 XPO1 MLLT10 CD33 PNPLA3 LRP1B FBXW7 KDM6A BTK HLA-A CEACAM5 TNFRSF14

Column: sj-docx-1-tah-10.1177_20406207241270788.docx-0-APC
Genes (22): NRAS KDR MS4A1 POLE HLA-B SRSF2 RET PDGFRB FOLH1 BCL3 LRRC4 FGFR3 CD52 ZAP70 PRAMEF2 TNFRSF17 IKZF3 FOXO1 CALR CEBPA S1PR2 DNMT3A

Column: sj-docx-1-tah-10.1177_20406207241270788.docx-0-ARID1A
Genes (22): TNFRSF8 PPM1D KIT PHF6 CD58 DROSHA IL7R HLA-DQB1 MSH2 FLT3 STAT5B NRXN3 RHOA HLA-C ZRSR2 MALT1 RUNX1 BCL6 CEP72 HLA-DRB1 STAG2 CARD11
